Paper: PMC12214521
Source: Rummagene, which extracts columns of genes from supplementary tables. Genes are given as human symbols even where the study used another organism, and not in the table's order.

Column: 41598_2025_5013_MOESM3_ESM.xlsx-PEO1_cvtx_diffexpr-genetable-da-gene_name
Genes (375): ABCA4, ABHD4, ABL2, ACSF2, ACTB, ACTG1, ACY1, ADIRF, AGRN, AKIRIN1, ALDH1A3, ALDH3B1, ANAPC15, ANPEP, ANXA5, AOPEP, AP2M1, APRT, ARCN1, AREG, ARF4, ARHGEF2, ARL4C, ARL8B, ATF3, ATP6V0B, ATRAID, ATXN10, B3GNT5, BAG3, BCAM, BCAR3, BCL3, BGN, BLOC1S1, BTG3, C19orf33, C3orf52, CACNG4, CALHM2, CALML3, CALU, CAPG, CAPN1, CAPS, CAV1, CAVIN2, CAVIN3, CCDC80, CCDC9B, CCT2, CD55, CD63, CDCP1, CDH6, CDKN1A, CDV3, CHCHD10, CHD3, CHMP2B, CHORDC1, CLDN1, CLDN3, CLDN4, CLDND1, CLU, COPS2, COQ10B, CRABP2, CRIP1, CRIP2, CSDC2, CTSD, CTXN1, CXCL1, CXCL8, CXXC5, CYB5R1, CYP24A1, CYSTM1, DCBLD2, DDIT3, DDT, DDX21, DEDD2, DHRS2, DHRS3, DIRAS3, DNAJA1, DNAJB1, DNAJB11, DNAJB4, DNAJB6, DNAJB9, DNPH1, DOK7, DUSP1, DUSP3, DUSP5, DUSP6, DYNC2I2, ECH1, ECI1, EIF1, EIF3J, EMC7, EPS8L1, ERRFI1, ESM1, ETV5, FAM107A, FBP1, FBXL16, FHL2, FIBP, FLNA, FOSL1, FTL, FXR1, GABARAPL1, GAS6, GCLC, GCLM, GFPT1, GFPT2, GLA, GOLT1B, GPX1, GRHPR, GSK3B, GTF2I, H2AJ, HBEGF, HCFC1R1, HDGF, HERPUD1, HIGD2A, HIVEP2, HMGA2, HMOX1, HSP90AA1, HSPA13, HSPA1A, HSPA1B, HSPA4, HSPA5, HSPA6, HSPA8, HSPB1, HSPB8, HSPH1, HYOU1, ICAM1, ID1, ID2, IFRD1, IGFBP3, IGFBP4, IGFBP6, IL23A, IMPDH2, INHBA, INHBB, IRX3, ITGA2, ITPK1, JMJD6, KAZN, KCNH3, KCNN4, KLF6, KLHL21, KLK10, KLK5, KLK6, KLK7, KLK8, KPNA4, KRT15, KRT19, KRT4, KRT5, KRT8, LAMB2, LAMB3, LARP4, LCN2, LRFN4, LRP12, LRRC61, MAFF, MAFG, MAL, MAP4K4, MAPK6, MAST4, MDGA1, ME1, ME3, MGST1, MICB, MMP1, MMP24OS, MSLN, MT1F, MTHFD2, MYL6B, MYL9, MZT2A, MZT2B, NAMPT, NCOR2, NDRG1, NDUFAF4, NFATC4, NFIX, NFKB2, NFKBIA, NME3, NUMA1, OBP2B, OBSL1, OLFML3, OSTM1, OVOL2, P4HA2, PAIP2, PBX1, PHLDA1, PHLDB1, PI3, PIGQ, PITX1, PKDCC, PLAU, PLAUR, PLEKHB2, PLXNA3, PLXNB2, PMAIP1, PNP, POLD4, PPIF, PPP1R15A, PRDX5, PRNP, PSMC6, PSMD12, PSMD14, PSMD6, PTS, PTX3, PYCARD, RAB18, RAB21, RAB34, RABGGTB, RABL6, RAMP1, RARRES1, RASSF8, RBBP8, RBP1, REPIN1, RIN1, RIOK2, RNF208, RNPEPL1, RPL5, RRAGC, RRAS, RTL8A, S100A1, S100A13, S100A2, S100A6, SCAND1, SCNN1A, SDC4, SEC11C, SECTM1, SEL1L3, SELENOK, SELENOS, SELENOW, SEMA3F, SEMA7A, SERINC2, SERPINB5, SETD1A, SIGMAR1, SLC25A1, SLC25A10, SLC25A3, SLC25A32, SLC33A2, SLC39A14, SLC39A4, SLC4A11, SLC7A11, SLC7A5, SLCO4A1, SNCG, SOD2, SORCS2, SPAG9, SPOCK2, SPSB1, SQSTM1, SRP19, SRXN1, SSR3, ST3GAL1, ST6GALNAC5, STAC, STK16, STRAP, STX3, SUMO3, TACSTD2, TAF13, TCEAL9, TCIRG1, TCP1, TESMIN, TFG, TFPI2, THBD, THOC6, THY1, TKFC, TM4SF1, TM7SF2, TMED5, TMEM129, TMEM139, TMEM238, TMEM265, TMEM39A, TNF, TNFAIP3, TNFRSF10A, TNFRSF10B, TNIP1, TP53, TPD52L1, TRAPPC6A, TRPV3, TSPAN15, TSPO, TTLL7, TVP23B, TWF1, TXN, TXNL1, TXNRD1, UAP1, UBA2, UBB, UBC, UCP2, UGDH, UNC93B1, UPK1B, UPK3B, UPP1, USP14, VPS28, VWA1, WBP2, YWHAG, ZBTB43, ZC3H12C, ZFAND5, ZNF165
